Paper: PMC10285481
Source: Rummagene, which extracts columns of genes from supplementary tables. Genes are given as human symbols even where the study used another organism, and not in the table's order.

Column: fonc-13-1157861.pdf-1-Unnamed_0
Genes (6): CRYBB1 FUCA1 LIPA SLC40A1 TMEM144 VSIG4
